Source: Rummagene, which extracts columns of genes from supplementary tables. Genes are given as human symbols even where the study used another organism, and not in the table's order.

Genes (362): ABLIM3 ACACA ACIN1 ACRBP ADNP AFF1 AHNAK AHNAK2 AHSG AKAP12 AKAP13 ALKBH8 ANKRD17 ANKS1A AP3D1 APBB2 ARFGEF2 ARHGAP11A ARHGEF17 ARK2N ASCC2 ATF2 ATG4B ATP4A ATXN2 ATXN2L BAG3 BAIAP2L1 BCKDHA BCL9L BCLAF1 BNC1 BRAF BRD1 BRD2 BUD13 C2CD5 C3orf38 CAMSAP3 CAST CASZ1 CAVIN1 CCAR2 CCDC6 CCDC86 CCNL1 CD22 CDC42BPB CDC42EP4 CDCP1 CDK12 CFAP65 CHAMP1 CHERP CLIP1 CNOT1 CNOT12 CNTRL COL6A5 CPSF4 CSNK1G3 CSTF2 CTNND1 CTPS2 CTR9 CTTN CTTNBP2NL DBN1 DCAF8 DCP2 DDA1 DDX42 DDX46 DGCR8 DGKZ DIS3L2 DKC1 DLGAP4 DNPH1 DNTTIP2 DOCK5 DOCK7 DOCK9 DPYSL2 DTNBP1 DUS3L DVL1 DVL2 DVL3 EDC4 EHBP1 EIF2A EIF2S2 EIF3J EIF4B EIF4G1 EIF5B ENTR1 EP400 EPS8 EPS8L1 ERMP1 ERRFI1 ESRP2 ETAA1 EXOC1 FAM114A1 FAT3 FBN3 FBXW9 FCHO2 FLNA FNBP1 FNBP4 FNDC9 FOXK2 FUS FXR1 GATAD2A GATAD2B GBF1 GIT1 GIT2 GOLGA3 GON4L GORASP2 GOSR1 GPHN GPR171 GSK3A GTF3C1 GTPBP1 H1-2 HAT1 HDAC6 HERC1 HEXIM2 HIP1R HMCN2 HNRNPA1 HNRNPA3 HNRNPK HPGD HSPB1 HYDIN ICE2 IGF2R INTS13 IRF2BPL IRS1 ITPR1 JADE2 KCNK1 KIAA1549L KIF26B KLC2 KLC4 KMT2A LARP1 LARP1B LARP4B LMNB2 LRBA LRRFIP2 LRRN3 MANBA MAP1S MAP2 MAP7D1 MAPK1 MAPK14 MAPK3 MAPT MATR3 MDC1 MEPCE METTL25B MICALL1 MKI67 MOCS1 MRE11 MYBBP1A MYCBP2 MYH10 MYO18A NDRG1 NDRG2 NDRG3 NELFE NFATC2IP NHSL3 NIBAN1 NIBAN2 NMD3 NOC2L NOLC1 NPM1 NSRP1 NT5C2 NUCKS1 NUCLEOLIN NUFIP2 NXF1 NYAP2 PACS1 PACSIN2 PAFAH1B2 PAFAH1B3 PAK5 PBRM1 PCIF1 PDCD5 PDLIM2 PHACTR1 PHAX PHF2 PHF8 PI4K2A PKP3 PLEC PLEKHA3 PMFBP1 PML POLD1 PPP1R9B PPP6R3 PRKAA1 PRKAB2 PRKACB PRP4K PRRC2C PSD3 PSMD2 PTGES3 PTMA PTPN11 PTPN12 PURB PUS1 PXN QRICH1 RABEP1 RAF1 RAI14 RALGAPB RALY RANGAP1 RAPGEF1 RBBP6 RBM12B RBM5 RBM6 REPS1 RER1 RGS13 ROCK2 RPRD2 RPS6KA4 RPS6KB1 RRN3 RRP1B RTN4 S100A10 S100A16 SAFB SASH1 SCAF1 SCAMP1 SCAMP2 SEC16A SETD1A SETD2 SF3B1 SF3B2 SGSM1 SIPA1L1 SIRT1 SLC4A1AP SMARCAD1 SMG1 SMG6 SMNDC1 SNRNP27 SNX8 SON SPAG9 SPINDOC SQSTM1 SRP72 SRPK1 SRPK2 SRPRA SRRM1 SRRM2 SRRT SRSF1 SRSF10 SRSF2 SRSF6 SRSF7 SSH1 SSH3 STPG2 SYMPK SYTL2 TACC1 TAF15 TBC1D5 TBC1D9B TCOF1 TFR2 TJP1 TJP3 TMF1 TNIK TNS3 TOX4 TRA2A TRA2B TRIM28 TRIP10 TRRAP TWF2 TYMP U2AF2 UBAP2L UBE2O UBR4 UBXN7 USP10 USP43 USP8 UTP20 UTP3 VPS4A WAC WAPL WIPF2 WNT5B WRAP53 WWTR1 XPO6 XRCC1 XRN1 XRN2 YAP1 YBX3 YTHDC1 ZBTB21 ZBTB7A ZC3H13 ZC3H18 ZC3H4 ZC3HAV1 ZFC3H1 ZFR ZNF277 ZNF451 ZNF512B ZNF574 ZNF778 ZNRF2
Column: Table4.XLSX-PPF_phosphopeptides-Gene_Names
Caption: Click here for additional data file

Genes (200): ACIN1 ACLY ACOT12 ACTG1 AFAP1 AGFG1 AHNAK AKAP12 AKAP13 AOC1 ARFGEF2 ARK2N ARNT ASPM ATP13A2 BAG3 BAIAP2L1 BCLAF1 BDP1 BRAF BTD C6orf15 CAPN7 CASP9 CAVIN1 CBX8 CCDC180 CCDC6 CD22 CDC7 CERCAM CHD2 CHORDC1 CIAO2A CKS2 CLIP2 CLMB CLMN COL2A1 CSNK2B CTNND1 CTTNBP2NL DBN1 DBNDD2 DCP1A DDA1 DDX39A DHX30 DIS3L2 DKC1 DLG1 DNAH3 DOCK11 DRP2 DSG2 DVL2 DYNC1H1 EEF2 EIF2S2 F13A1 FAM221B FCHO2 GAPDH GAPVD1 GOSR1 HNRNPA1 HNRNPA3 HNRNPK HOMER3 HSPG2 HUWE1 IBTK IKZF5 IL23A IQGAP3 IRF2BPL ITPRID2 KL KLHL35 KRT18 LARP1 LIMA1 LMNA LSR MAGEB17 MAMDC4 MAP7D1 MAPK1 MAPK14 MATR3 MEPCE MISP MKI67 MLLT1 MTBP MTOR MYBBP1A MYO18A NCK1 NDRG3 NELFE NHSL3 NIBAN2 NPM1 NUDCD1 NUFIP2 OTUD4 PAPOLA PBRM1 PCDH17 PGM1 PGM3 PHACTR1 PHLDB2 PHLPP2 PHRF1 PI4KB PKD1L3 PLEC PLEKHA3 POLR1F PPFIA1 PPP6R3 PRAG1 PRP4K PRPF40A PRRC2C PSAP PSMB5 PSMD2 PUM2 PURB RBM17 RBM34 RBM6 RPRD1A RPS6 RSRC2 RTN4 RTTN RUVBL1 RYR1 SCAND3 SDSL SF3B2 SLC15A2 SLC25A32 SLC38A2 SMARCC1 SMARCC2 SMNDC1 SP100 SPAG9 SPATA21 SPEN SPTBN1 SRP72 SRRM1 SRRM2 SRRT SRSF1 SRSF10 SRSF2 SSH1 ST6GALNAC4 STK10 STK26 STMN1 STPG2 SYNE2 TASOR2 TBC1D5 TBC1D9B TBCCD1 TENM4 THRAP3 TIGD6 TJAP1 TJP1 TLN2 TMEM106B TRIM28 TRO TTF2 TWF2 UBAP2L USP10 WBP2 WDR44 WDR91 WNK3 WRNIP1 YAP1 ZBTB7A ZC3HC1 ZFP36L1 ZNF333 ZNF516 ZNF726 ZYX
Column: Table4.XLSX-DGPF_phosphopeptides-Gene_Names
Caption: Click here for additional data file

Genes (371): ABCC4 ACLY ACOX3 ACSM3 ADAM12 ADGRV1 ADISSP ADNP AFAP1 AFF1 AHNAK AKAP12 AKAP13 AKT1 ALDH3B1 ANKRD17 AOC1 AP2A1 AP2M1 AP3D1 APEH APIP ARAP3 ARFGAP2 ARHGEF11 ARMS2 ASB16 ATF2 ATP13A2 ATRX ATXN2 BAG3 BAIAP2L1 BCKDHA BCLAF1 BPIFC BRAF BRD1 BRD2 C1orf174 C1orf210 C6orf15 CAST CAVIN1 CC2D2B CCDC6 CCDC86 CCL13 CCNL1 CCT8L2 CDC42EP4 CDK12 CDK14 CEP170 CEP43 CHAMP1 CHERP CIAO2A CLIP1 CLMN COL2A1 CPSF4 CPSF6 CSTF2 CTNND1 CTPS2 CTTN CTTNBP2NL CYLC1 DBN1 DBNDD2 DCP1A DDA1 DDHD1 DDX55 DFFA DGCR8 DIS3L2 DKC1 DLG1 DLGAP4 DNAH1 DNAH3 DNAH6 DNTTIP2 DOCK7 DOCK9 DPYSL2 DSG2 DUS3L DVL1 DVL2 DVL3 DYNC2H1 EDA EDC4 EHBP1 EIF2S2 EIF3J EIF4EBP1 EIF4G1 EIF5B ELF1 ENTR1 ENTREP3 EPRS1 ERRFI1 EXOC6 EXOC6B F11 FAM114A1 FANCA FANCC FBN3 FBXW9 FGF10 FLNA FNBP1 FNBP4 FOXK2 FRMD8 FSIP2 FUS FXR2 GAPVD1 GATAD2A GATAD2B GBF1 GIT1 GLYCTK GMEB1 GOLGA3 GORASP2 GOSR1 GPHN GSDMC GSK3A GTF3C4 GTPBP1 H6PD HERC1 HLA-B HNRNPA1 HNRNPA2B1 HNRNPA3 HNRNPC HNRNPK HPR HSF1 HSPB1 HUWE1 IBTK IGF2R IL23A IL38 INF2 IRF2BPL IRS1 ITGB6 ITIH2 ITPRID2 JADE2 KATNIP KCNK1 KHDRBS1 KMT2A KNTC1 KRABD2 KRT10 LARP1 LARP4B LAS1L LIMA1 LIX1L LOXL3 LRBA LRRFIP2 LRSAM1 LSR LUZP1 MALRD1 MAMDC4 MAP1S MAP4K3 MAPK1 MAPK14 MAPT MARF1 MICALL1 MISP MKRN2 MROH2B MT2A MTMR9 MTOR MUC16 MYBBP1A MYCBP2 MYO18A MYO5A NAV3 NCK1 NCOA4 NCOA7 NDRG1 NDRG2 NEDD4L NEK9 NELFE NFATC2IP NFYC NHSL1 NIBAN1 NIBAN2 NINL NOC3L NOLC1 NPM1 NSMCE4A NSRP1 NUCKS1 NUFIP2 NXF1 ODF2L OSBP2 PABIR1 PABPN1 PACS1 PACSIN2 PAFAH1B2 PBRM1 PCIF1 PDCD5 PGM1 PGM3 PHACTR1 PHAX PHF8 PLEC PLEKHA3 PML POLR2A PPIA PPP1R26 PPP6R3 PRAG1 PRKAA1 PRKAB2 PRKCA PRP4K PRPF40B PRRC2C PRSS50 PSD3 PSMB2 PSMD2 PSME4 PTPN12 PTPN23 PURB PUS1 QSER1 RAB11FIP1 RAB5C RAF1 RAI14 RANGAP1 RAPGEF1 RAPGEF2 RBM17 RBM6 REPS1 RGL3 RICTOR ROCK2 RPGRIP1 RPRD1A RPS6KA4 RRN3 RRP1B RTN4 S100A10 SCRIB SEC16A SETD1A SIPA1L1 SIRT1 SLC15A2 SLC27A6 SNX8 SP110 SPAG9 SPATA16 SPEN SPINDOC SRRM1 SRRM2 SRRT SRSF1 SRSF10 SRSF2 ST6GALNAC4 STARD10 STPG2 SUV39H2 SYMPK SYTL2 TAB2 TACC1 TAF15 TBC1D5 TBC1D9B TBCCD1 TCOF1 TCP1 TGS1 THRAP3 TIGD6 TMPRSS11E TNIK TOM1L1 TOX4 TRIB1 TRIM28 TRIP10 TSLIG1 TTF2 TUBGCP6 TWF2 TYMP U2AF2 U2SURP UBAP2L UBE2O UBE4B UBFD1 UBL7 UBR1 UBR4 UHMK1 USP10 USP34 UTP20 UTP3 VCL VPS13C VPS4A WAC WDFY3 WDHD1 WDR44 WDR76 WIPF2 WNK1 XPO6 XRN2 YBX1 ZBTB7A ZBTB7B ZC3H13 ZC3H4 ZC3HAV1 ZFC3H1 ZNF117 ZNF16 ZNF277 ZNF333 ZNF592 ZNF639 ZNF726 ZNRF2
Column: Table6.XLSX-phospho-Gene_Names
Caption: Click here for additional data file

Genes (672): AARS1 ABCA2 ABCC2 ACP2 ACTB ACTG1 ACTL6A ACTN4 ACVR1 ADAM10 ADAM12 ADAM15 ADAM17 ADAM9 ADGRG1 AGL AHCY AHNAK AHSA1 AK1 AKAP12 ALCAM ALDH9A1 ALYREF ANGPTL4 ANKRD28 ANKRD40 ANO1 ANO6 ANXA1 ANXA3 AOC1 APEH APMAP AREG ARPC1B ARPC2 ASAH1 ASB16 ASNS ATE1 ATG9A ATIC ATP1B1 ATP1B3 ATP5F1A ATP6AP1 ATRAID ATRN AXL B3GNT2 B4GALT3 BCAM BCCIP BCLAF1 BICRAL BPIFC BSG BTD BTN2A1 C6orf89 CA2 CACHD1 CACNA2D2 CADM4 CALU CAMK2D CANT1 CAPG CARS1 CAVIN1 CC2D1A CC2D2B CCT4 CCT5 CCT6A CD109 CD151 CD22 CD276 CD44 CD46 CD47 CD59 CD63 CD82 CDC50A CDCP1 CDH1 CDH3 CDK14 CDKL3 CEACAM1 CELSR2 CEP43 CERT1 CHST12 CHST6 CIAO1 CIRBP CLCN2 CLIP1 CLN5 CLSTN1 CLTC CLU CNKSR2 COG6 COL14A1 COL6A1 COLGALT1 COPA COPB1 COPB2 COPS2 COPS4 COPZ1 CPA4 CPD CPM CPSF6 CPVL CR2 CREG1 CRELD2 CRLF1 CRTAP CSDE1 CSE1L CTBS CTHRC1 CTNNA2 CTR9 CTSB CTSC CTSD CTSL CTSZ CTTN CUL2 CUL3 CUL4B CXADR CXXC4 DCBLD2 DCP1A DDX1 DDX18 DDX21 DDX6 DHPS DHX30 DHX9 DKC1 DNAH10 DNASE2 DNM1L DPP7 DSC2 DSC3 DSG2 DYNC1H1 DYNLL2 DYNLT1 ECE1 EDA EEF2 EFCAB14 EFNB1 EGFR EIF2AK2 EIF3B EIF3D EIF3F EIF4B EIF4G1 EIF5A EIF5B ELF1 ENO1 ENO2 ENOPH1 ENPP4 ENPP5 EOGT EPCAM EPHA2 ERAP1 ERBB2 ERCC4 ERGIC2 ERLIN1 ERMP1 ETF1 EXOC6 EXOC6B EXTL3 FAM174A FAM234A FASN FAT1 FGF10 FKBP10 FKBP9 FLNA FLNB FOLR1 FOXRED2 FRAS1 FSCN1 FSTL3 FUCA2 FUS G3BP1 GAA GALNS GAPDH GAPVD1 GART GATAD2A GBA1 GCN1 GDF15 GFPT1 GGH GIT1 GLA GLB1 GLG1 GLMP GLRX GMEB1 GMPS GNB1 GNPTAB GNPTG GNS GOLM1 GOLM2 GOSR1 GOT2 GPI GPR107 GRN GSN GSTP1 GTPBP1 GUSB H1-0 H6PD HDLBP HERC1 HEXB HLA-A HLA-B HNRNPA1 HNRNPA2B1 HNRNPAB HNRNPC HNRNPH1 HNRNPH3 HNRNPK HNRNPL HNRNPU HPSE HS2ST1 HSD17B8 HSP90AA1 HSP90AB1 HSP90B1 HSPA4 HSPA5 HSPA8 HSPA9 HSPD1 HTATSF1 HTRA2 HYOU1 ICAM5 ICOSLG IDUA IFI30 IGF2R IGSF8 IL17RA INSR IPO8 ITFG1 ITGA2 ITGA3 ITGA5 ITGA6 ITGAV ITGB1 ITGB4 ITGB5 ITIH2 JAG1 JAK1 KATNIP KHDRBS1 KHSRP KIAA0319L KIF5B KIZ KLK5 KLK6 KNTC1 KRABD2 KRT10 KRT18 KRT8 KRT82 L1CAM LAMA3 LAMA5 LAMB1 LAMB2 LAMC1 LAMC2 LAMP1 LAMP2 LAMP3 LARS1 LAS1L LCN2 LDHB LDLR LGALS1 LGALS3BP LGMN LIPA LIX1L LMAN1 LNPEP LPAR1 LRBA LRP11 LRP5 LRP8 LRPAP1 LRPPRC LSM4 LTA4H LTBP3 LYPD3 M6PR MAN2B1 MAN2B2 MANBA MAP4 MAP4K3 MBNL1 MBTPS1 MCAM MDH1 MDH2 MED28 MEGF8 MEGF9 MELTF MERTK MET MGAT2 MGAT4B MIA3 MICA MICB MIF MINPP1 MOGS MPZL1 MRC2 MRI1 MRPL14 MSLN MST1R MTHFD1 MTMR9 MTOR MVP MYBBP1A MYO5A MYORG NAE1 NAMPT NASP NAV3 NAXE NBL1 NCOA4 NCSTN NDRG1 NDST1 NECTIN1 NEK9 NEO1 NEU1 NHLRC3 NHSL1 NIBAN2 NOL8 NONO NOP2 NOP56 NOTCH1 NOTCH3 NPC1 NRP1 NSMCE4A NT5E NTSR1 NUCLEOLIN NUDC NXN ODF2L OLA1 OSMR OSTM1 P3H1 P3H4 P4HA1 P4HB PACC1 PACSIN2 PAFAH1B1 PAFAH1B3 PAICS PCDH1 PCDHGA3 PCDHGC5 PDP1 PFN1 PGAP6 PGD PGM1 PGM3 PHACTR1 PKM PLAUR PLBD2 PLD3 PLOD1 PLOD2 PLOD3 PLPP1 PLPP2 PLXNB2 POFUT1 POFUT2 POFUT4 POGLUT1 POGLUT3 POP1 PPA1 PPA2 PPIA PPIB PPIC PPIG PPT1 PRDX1 PRDX3 PRKCSH PRKDC PRNP PROCR PROM1 PRP4K PRPF19 PSAP PSAT1 PSMA1 PSMA2 PSMA7 PSMB2 PSMC5 PSMD1 PSMD4 PTBP1 PTGES3 PTGFRN PTK7 PTPRF PTPRG PTPRH PTPRJ PTPRS PUM3 PVR PYGB PYGL QSOX2 RAB1A RAB21 RAB2A RACK1 RAD23B RAE1 RBBP7 RBP7 RCN1 RFNG RHBDF2 RNF13 RNF167 RPGRIP1 RPIA RPL13 RPL21 RPL23A RPL27 RPL3 RPL30 RPL35 RPL6 RPL7A RPL9 RPLP1 RPLP2 RPS12 RPS14 RPS15 RPS18 RPS2 RPS25 RPS8 RSL1D1 SAR1A SCARB1 SCARB2 SCRN1 SEC13 SEC23IP SEMA4B SEMA4G SERPINC1 SERPINE2 SETD1A SEZ6L2 SF3B4 SH3KBP1 SIAE SIKE1 SLC12A6 SLC15A1 SLC15A4 SLC27A6 SLC2A1 SLC2A13 SLC35A5 SLC36A4 SLC38A1 SLC39A14 SLC39A6 SLC39A8 SLC3A2 SLC44A2 SLC46A1 SLC4A7 SLC6A8 SLC7A1 SLC8B1 SLC9A7 SMPDL3B SMS SMYD5 SNRNP200 SNRNP40 SNRPA SNRPD1 SNRPD2 SNRPF SNRPG SNX6 SNX8 SNX9 SORL1 SORT1 SPPL2A SRI SRPK1 SRSF11 SRSF6 SSB SSR2 SSU72 ST14 STT3A STT3B SULF2 SUMF2 SUPT16H SUPT5H SYPL1 TACC1 TAF15 TAX1BP3 TFPI TFRC TGOLN2 TGS1 THBS1 TIGAR TIGD6 TIMP1 TJP2 TKT TM9SF1 TM9SF3 TMED4 TMED9 TMEM123 TMEM181 TMEM219 TMEM59 TMEM63A TMEM87A TMEM87B TMEM9 TMPRSS11E TNFRSF10C TPBG TPD52L2 TPI1 TPP1 TPST2 TPT1 TRIM25 TRIM28 TRIM33 TSLIG1 TSPAN1 TSPAN13 TSPAN3 TSPAN31 TSPAN6 TTC27 TUBB TUFM TWF2 TWSG1 UBA1 UBA6 UBAP2L UBFD1 UCHL5 UGGT1 UHMK1 UMPS USP14 USP28 UTP20 VAT1 VCAN VEGFA VSIG10 VSIR WBP2 WDR1 WDR36 WDR43 WDR76 WDR77 WIPF2 XPO6 XRN2 YWHAG ZC3H13 ZNF117 ZNF726 ZNRF2
Column: Table5.XLSX-deamidation-Gene_Names
Caption: Click here for additional data file

Genes (743): ABCA2 ABCC2 ACAT1 ACE ACO2 ACP2 ACTG1 ACTN1 ACVR1 ADAM10 ADAM15 ADAM17 ADAR ADGRG1 ADGRG6 AGFG1 AKAP12 ALCAM ALDH9A1 ALYREF ANGPTL4 ANO1 ANO6 ANO9 ANXA1 ANXA2 ANXA3 AOC1 AP1G1 AP2B1 APEH APMAP AREG ARF4 ARPC1B ARPC2 ARSB ASAH1 ASPH ATE1 ATG9A ATIC ATP1B1 ATP1B3 ATP5F1A ATP6AP1 ATP6AP2 ATP6V0A2 ATP6V0A4 ATRAID ATRN ATRX AUNIP AXL B3GNT2 B4GALT3 BCAM BCCIP BCLAF1 BDP1 BPNT2 BRAP BSG BTAF1 BTD BTN2A1 C14orf93 C1orf94 C6orf89 CACHD1 CACNA2D2 CADM4 CALR CALU CANT1 CAPG CAPZA1 CASP3 CAVIN1 CC2D1A CCDC110 CCDC138 CCT2 CCT4 CCT5 CCT7 CD109 CD151 CD22 CD276 CD40 CD44 CD46 CD47 CD55 CD58 CD59 CD63 CD82 CD9 CDC50A CDCP1 CDH1 CDH3 CDKL3 CEACAM1 CELSR2 CERCAM CERT1 CFHR2 CHST12 CHST6 CIRBP CLCN2 CLDND1 CLN5 CLTC CLU CNKSR2 COIL COL14A1 COL6A1 COLGALT1 COPB1 COPB2 COPG1 COPS2 COPS4 CPA4 CPD CPE CPM CPVL CR2 CREG1 CRELD1 CRELD2 CRLF1 CSDE1 CSPG4 CSPP1 CTBP2 CTBS CTHRC1 CTNNA2 CTSB CTSC CTSD CTSL CTSZ CTTN CUL3 CUL4B CXADR DAXX DCBLD1 DCBLD2 DCP1A DCTN5 DDB1 DDX1 DDX18 DDX21 DDX39A DDX46 DDX5 DDX6 DHPS DHX30 DNAJA1 DNAJA2 DNAJC10 DNAJC2 DNASE2 DPP7 DPYSL3 DRP2 DSC2 DSC3 DSG2 DUS2 DYNC1H1 DYNC2H1 DYNLT1 ECE1 EDEM3 EEF2 EFCAB14 EFNA3 EFNB1 EGFR EIF2A EIF3B EIF4G2 EIF6 EMC1 EMG1 EML2 ENO1 ENO2 ENPP4 ENPP5 ENTPD2 EOGT EPCAM EPHA2 EPHB2 EPHB3 EPRS1 ERAP1 ERBB2 ERBB3 EREG ERGIC2 ERO1A ERO1B ESRP1 FAM221B FAM234A FAS FASN FAT1 FGFR4 FGFRL1 FKBP10 FKBP3 FKBP9 FKRP FLNA FLNB FN1 FNBP1L FOXRED2 FRAS1 FSCN1 FSTL3 FUBP1 FUCA1 FUCA2 G3BP1 GAA GABBR1 GALNS GALNT7 GANAB GAPDH GART GBA1 GCN1 GDF15 GFPT1 GGH GIT1 GLA GLB1 GLG1 GLRX GLT8D1 GLUL GMPS GNB1 GNL3 GNPTAB GNPTG GNS GOLM1 GOLM2 GOSR1 GPC1 GPI GPLD1 GPR107 GPR108 GRN GSN GSTP1 GTF3C1 GTPBP1 GUSB GXYLT1 H1-0 HEXB HINT1 HK1 HLA-A HLA-B HLA-C HM13 HNRNPA0 HNRNPA1 HNRNPA2B1 HNRNPC HNRNPF HNRNPH1 HNRNPL HNRNPM HNRNPU HPSE HS2ST1 HS6ST2 HSD17B10 HSD17B8 HSP90AA1 HSP90AB1 HSP90B1 HSPA5 HSPA9 HSPD1 HTRA2 HYOU1 IARS1 ICAM1 ICAM5 IDUA IFI30 IGF2R IGSF3 IGSF8 IL17RA IL17RD IL6ST IMPDH2 INSR INTS1 IPO5 IPO7 IPO8 ITFG1 ITGA2 ITGA3 ITGA5 ITGA6 ITGAV ITGB1 ITGB4 ITGB5 IVD IWS1 JAG1 KHSRP KIAA0319L KIF5B KIRREL1 KL KLHL35 KLK5 KLK6 KRT19 KRT8 KRT82 L1CAM LAMA3 LAMA5 LAMB1 LAMB2 LAMB3 LAMC1 LAMC2 LAMP1 LAMP2 LAMP3 LARS1 LCN2 LDHA LDHB LDLR LGALS1 LGALS3BP LGALSL LGMN LIPA LMAN1 LMAN2 LNPEP LPO LRFN3 LRFN4 LRP11 LRP2 LRP5 LRP6 LRP8 LRPAP1 LRRFIP1 LRSAM1 LRTM3 LSM4 LTBP3 LTBP4 LYPD3 M6PR MAN1A2 MAN2B1 MAN2B2 MANBA MAP2K1 MAP4 MBTPS1 MBTPS2 MCAM MDH1 MDH2 MEGF6 MEGF8 MELTF MERTK MET MGAT4B MIA3 MICA MINPP1 MLLT1 MOGS MPZL1 MRC2 MRPL14 MSLN MST1R MTHFD1 MTREX MYBBP1A MYH10 MYORG NAGLU NAMPT NAXE NBL1 NCKIPSD NCLN NCSTN NDRG1 NECTIN1 NEK9 NEO1 NEU1 NHLRC3 NMT2 NOL10 NOL8 NONO NOP56 NOTCH1 NOTCH3 NPC1 NPC2 NRDC NRP1 NT5E NTSR1 NUCLEOLIN NUDCD1 NUP210 NUP62 OGT OLA1 OSMR OSTM1 P3H1 P3H4 P4HA1 P4HA2 P4HB PACC1 PAFAH1B1 PAFAH1B3 PANX1 PARK7 PBXIP1 PCDH1 PCDH10 PCDH17 PCDHGC5 PCSK9 PDIA3 PDLIM7 PGAM5 PGAP6 PGM1 PGM2 PHACTR1 PHIP PHLDB2 PHLPP2 PKD1L3 PKM PLAUR PLBD2 PLD3 PLOD1 PLOD2 PLOD3 PLPP1 PLPP2 PLXNB2 PODXL POFUT2 POFUT4 POGLUT1 POGLUT3 POGZ POLR2I PON2 POP1 PPA2 PPIA PPIB PPIC PPIF PPIH PPT1 PRDX1 PRDX3 PRKCSH PRKDC PRKRA PRNP PROCR PROM1 PRP4K PRPF19 PSAP PSAT1 PSMA1 PSMA2 PSMB2 PSMD1 PSMD10 PSMD2 PSMD4 PTBP1 PTGFRN PTGR1 PTK7 PTPRF PTPRG PTPRJ PTPRK PTPRU PTTG1IP PUM3 PVR PXDN PXYLP1 PYGB PYGL QRICH1 QSOX2 RAB21 RACK1 RANBP9 RBBP4 RBBP7 RBM12 RBM4 RBM4B RBP7 RCC2 RCN1 RFNG RHBDF2 RIPK1 RNF13 RNF167 RNF214 RNGTT ROR1 ROR2 RPL21 RPL3 RPL6 RPL7A RPL9 RPLP0 RPLP1 RPLP2 RPN1 RPS12 RPS14 RPS15 RPS18 RPS2 RPS25 RPS5 RPS8 RTN4R SCARB1 SCARB2 SEC13 SEC23IP SEMA4B SEMA4D SEMA4G SERPINB7 SERPINC1 SERPINE2 SETDB1 SEZ6L2 SGSH SIAE SIDT2 SKIC8 SLC11A2 SLC12A6 SLC12A7 SLC15A4 SLC17A7 SLC25A32 SLC2A1 SLC2A13 SLC35A5 SLC38A1 SLC39A14 SLC39A6 SLC39A8 SLC3A2 SLC44A1 SLC44A2 SLC46A1 SLC6A8 SLC7A1 SLC8B1 SLC9A6 SLCO4A1 SMNDC1 SMPDL3B SMS SNRNP200 SNRNP70 SNRPD1 SNRPD2 SNRPG SNX6 SORL1 SORT1 SPINT2 SPPL2A SRI SRPK1 SRRM2 SSH1 SSR1 SSR2 SSU72 ST14 STC2 STK35 STT3A STT3B SUCO SULF2 SUMF2 SUMO4 SUPT16H SUPT5H SYPL1 TAF15 TARS1 TASOR2 TAX1BP3 TCP1 TERB1 TFEC TFPI TFRC TGFB1 TGFBI TGFBR2 TGOLN2 THBS1 THSD4 TIGAR TIGD6 TIMP1 TKT TLR3 TM2D3 TM9SF1 TM9SF3 TMED1 TMED4 TMED9 TMEM123 TMEM131 TMEM132A TMEM181 TMEM219 TMEM87A TMEM87B TNFRSF10A TNFRSF21 TOM1L1 TOR1AIP1 TOR2A TOR4A TP53 TPBG TPI1 TPP1 TPPP3 TPT1 TRIM25 TRO TSPAN1 TSPAN13 TSPAN3 TSPAN4 TSPAN6 TUBAL3 TUBB3 TUFM TWF2 TWSG1 TXNDC17 TXNRD3 TYRO3 UBA1 UBA6 UBAP2L UBFD1 UBR2 UBR4 USP14 USP24 USP7 USP9X UST UTP20 VCAN VCP VEGFA VSIG10 VSIR WBP2 WDR1 WDR36 WNK3 WNT16 XRCC5 ZFTRAF1 ZMAT2 ZNF516 ZNF646 ZNF726
Column: Table3.XLSX-DGPF_glycopeptides-Gene_Names
Caption: Click here for additional data file

Genes (246): ACP2 ACTG1 ADAM15 AKAP12 ALCAM ALYREF ANKRD28 ANO6 APOB ASAH1 ATG9A ATP1B1 ATP4A AURKAIP1 BCLAF1 BSG CALU CD151 CD276 CD44 CD59 CD63 CD82 CDCP1 CDH1 CDH3 CFAP65 CLIP1 CLN5 CNKSR2 CNOT1 COL6A1 COL6A5 COLGALT1 CPA4 CPM CR2 CRELD2 CSNK1G3 CTBS CTHRC1 CTSB CTSC CTSD CTSL CTTN CXADR DDX6 DMTF1 DPP7 DSC2 DSG2 DTNBP1 DYNC2H1 EEF2 EGFR EIF4G1 EIF5B EIF6 ENO1 EP400 EPCAM EPHA2 ERAP1 ERBB2 ERGIC2 ETAA1 FBN3 FCHO2 FKBP10 FKBP9 FNDC9 FOXRED2 FSCN1 FUCA1 FUCA2 FUS GAA GALNS GANAB GAPDH GBA1 GDF15 GLB1 GLG1 GNB1 GNS GOLM1 GON4L GOSR1 GPR107 GPR171 GRN HEXB HLA-A HNRNPA1 HNRNPH3 HNRNPR HS2ST1 HSP90B1 HSPA4 HSPA5 HYDIN HYOU1 IDUA IFI30 IGF2R IGSF8 INTS13 ITGA2 ITGA3 ITGA5 ITGA6 ITGAV ITGB1 ITGB4 ITGB5 ITPR1 JAG1 KIAA0319L KIF6 KLK5 KLK6 LAMA5 LAMB2 LAMC1 LAMP1 LAMP2 LAMP3 LDLR LGALS3BP LMAN1 LRP8 LRPAP1 LSM4 MAN2B2 MANBA MDH1 MET MPZL1 MRI1 MVP MYBBP1A NAMPT NBL1 NONO NPC1 NRP1 NT5C2 NTSR1 NUCLEOLIN OLA1 P4HA1 PACSIN2 PCDH1 PDHB PHACTR1 PKM PLAUR PLBD2 PLD3 PLOD1 PLPP2 PMFBP1 POFUT2 POGLUT3 PPIA PPIC PPT1 PRDX1 PRKDC PROCR PRP4K PSAP PTBP1 PTGFRN PTK7 PTPRG PTTG1IP PYGB PYGL QSOX2 RAB21 RANBP9 RBBP4 RBBP6 RCN1 RPL21 RPL9 RPN1 SCARB1 SCARB2 SEC63 SERPINC1 SERPINE2 SETD1A SEZ6L2 SLC2A1 SLC2A13 SLC38A1 SLC39A14 SLC3A2 SLC44A2 SLC7A1 SMNDC1 SMPDL3B SMS SNRPD1 SNX8 SOD1 SORL1 SORT1 SRI SSR2 STT3B SULF2 SYPL1 TAF15 TDRD15 TFR2 TFRC TGOLN2 TIFA TIMP1 TM9SF3 TMED4 TMED9 TMEM181 TPP1 TRRAP TSPAN3 TWF2 TWSG1 UBAP2L UBFD1 USP36 UTP18 UTP20 UTP3 VEGFA VTA1 WDR1 WDR77 XRN1 ZNF778 ZNRF2
Column: Table3.XLSX-PPF_glycopeptides-Gene_Names
Caption: Click here for additional data file

Paper: PMC9582455
